Paper: PMC13043893 (part 2 of 2)
Source: Rummagene, which extracts columns of genes from supplementary tables. Genes are given as human symbols even where the study used another organism, and not in the table's order.

Column: 41698_2026_1391_MOESM2_ESM.xlsx-B_Secretome-2_Mass_spectrometry
Genes (87): RPS27A, TPI1, PCSK9, YWHAQ, EIF6, GAPDH, PARK7, LDHA, DKK3, SH3BGRL3, PGK1, ANXA3, GOT2, SFN, B2M, IDH1, HSPA5, LGMN, PCMT1, LGALS1, MAGEA4, GSTO1, ACTBL2, ALDOA, TXN, ANXA4, GDI2, SDC4, COTL1, AKR1C1, GSN, ERP44, PGAM1, LGALS7B, CFL1, GM2A, MDH1, PGD, CLPX, WDR1, CTSZ, PSAT1, S100A11, PPIA, YWHAE, TXNDC17, DDR1, CSTB, YWHAZ, TIMP1, NUTF2, GGH, CBR1, NPC2, PCNA, GSTP1, ENO1, PLTP, MIF, PEBP1, CPA4, YWHAG, RNH1, ANXA1, PFN1, CTSD, YWHAB, S100A2, ANXA5, AHCY, ANXA8L1, GLO1, CTSB, FABP5, GOT1, GSS, CTSC, CD44, CLIC1, EFNB1, CTSL, LDHB, BGN, BCHE, LTA4H, TF, CLCA2

Column: 41698_2026_1391_MOESM2_ESM.xlsx-B_Secretome-Gene
Genes (82): CDH1, PGD, CBR1, ANP32B, PGK1, TPI1, FAT2, WDR1, RAB11B, AHCY, ACTBL2, LDHB, ANXA10, IDH1, PRDX5, PKM, AKR1B10, YWHAE, SFN, COTL1, GDI2, SEMA4B, PPIA, MIF, P4HB, DAG1, PCNA, ATP6AP2, GPI, RPS27A, TAGLN2, HEXA, LYPLA1, YWHAZ, LGMN, YWHAG, GM2A, B2M, CD44, GSTP1, MDH1, FAM3C, KPNB1, AKR1C1, GOT1, CLIC1, CST3, CSTB, PGAM1, AKR1B1, LDHA, YWHAB, GOT2, GGH, ERP44, TXN, EIF6, G6PD, GAPDH, PSAT1, PFN1, FABP5, CFL1, TXNRD1, UPP1, CSE1L, YWHAQ, TIMP1, GLRX3, TF, ALDOA, CTSD, PARK7, LGALS1, GSTO1, ENO1, CTSZ, TKT, NPC2, LCN2, HSP90AB1, MAGEA4

Column: 41698_2026_1391_MOESM2_ESM.xlsx-B_Secretome-Unnamed_15
Genes (85): SFN, PCNA, CFL1, GM2A, CDH1, TF, UPP1, GAPDH, PARK7, LGALS7B, FAM3C, B4GALT5, LYPLA1, PGAM1, IDH1, GOT1, PGK1, HSPA8, SEMA4B, CSTB, MAGEA4, GGH, HEXB, YWHAE, CST3, TIMP1, ENO1, MIF, ALDOA, WDR1, PFN1, TKT, YWHAQ, ATP6AP2, AKR1B1, LDHA, P4HB, CBR1, NPC2, PRDX5, AHCY, PKM, EIF6, YWHAG, CLIC1, LGMN, CD44, MDH1, GDI2, CTSD, LIPA, TAGLN2, GPI, GLRX3, YWHAZ, YWHAB, ACTBL2, AKR1B10, TXNRD1, AKR1C1, PLS3, MDH2, GSTO1, B2M, KPNB1, LCN2, FAT2, TPI1, RPS27A, ANP32B, FABP5, EEF1G, CSE1L, LDHB, PGD, PPIA, GSTP1, DAG1, PCSK9, PEBP1, ERP44, HEXA, COTL1, HSPB1, LTA4H

Column: 41698_2026_1391_MOESM2_ESM.xlsx-B_Secretome-Unnamed_17
Genes (49): RPS27A, PGD, GDI2, YWHAQ, IDH1, GM2A, TPI1, CFL1, ALDOA, MAGEA4, ERP44, GSTO1, NPC2, PGK1, ENO1, LGMN, MIF, CLIC1, GOT1, COTL1, CBR1, GSTP1, CD44, PFN1, CSTB, AHCY, WDR1, PCNA, ACTBL2, YWHAE, MDH1, YWHAZ, SFN, PGAM1, GGH, FABP5, TF, LDHA, GAPDH, YWHAB, EIF6, TIMP1, LDHB, AKR1C1, PARK7, PPIA, B2M, YWHAG, CTSD

Column: 41698_2026_1391_MOESM2_ESM.xlsx-D_PeCa_exclusive-Unnamed_2
Genes (1055): LARS1, SEC31A, RPL7, PPP1CB, LAP3, LRRC59, ACAT1, RAB5C, RUSF1, PCBP2, TLN1, RCN1, RAB21, USP14, API5, SEPTIN2, STT3A, CKAP4, RPS21, HNRNPUL1, PRKCSH, PSMD11, BCAP31, CTSZ, ACO2, UBE2I, IDH1, WARS1, APMAP, ACADVL, SART1, HNRNPM, COPA, P4HB, CYC1, SNX6, PA2G4, BUB3, PSMD1, ACOT8, FGF2, RAB3A, VAMP3, ANXA7, RNPEP, TUBB6, SNU13, TRIM28, PHGDH, GMPPB, PPP1CA, SNRPA1, FLNA, SNX3, RPL11, PRMT1, ILK, IPO7, SCRN1, PCBP1, PRMT5, TWF2, CAPRIN1, KANK2, SGCD, ACP1, CFL2, EEF1B2, LMNB1, DLST, UROD, CFL1, ARPC1A, TGFB1I1, LASP1, CCT7, RAB32, CARS1, MYL6, DHX9, SGCB, PABPC1, NMT1, RPL12, PGAM1, PSMB4, DCTN2, SAR1A, PSMD5, NCKAP1, EIF5A, ILF2, DCTN3, LMO7, HNRNPK, DDX23, CCAR2, RAB1A, S100A11, REEP5, SNX9, PFKL, DPM1, MAP4, H4C16, ENAH, NAPA, UBA1, GNB1, ACTN1, UCHL1, IMPDH2, S100A6, ATP2B4, ACOT9, DTYMK, TPM3, RAB11B, TMED7, RPS28, TMX4, CSRP1, MTHFD1, LAMP1, COLGALT1, NPEPPS, RPL23, SNRNP70, PSMD12, RPL13A, HSPA4, GANAB, LMAN1, RAB5A, MYH9, NRP1, RCN3, TUFM, FASN, EIF5, PEPD, RPS6, NNMT, PLS3, RPS15A, SRI, CYFIP1, RPS25, DHX15, ARPC3, LMNA, NAGK, SNRPD3, ATP1B3, SOD1, YWHAE, PSMB2, SRRM2, YWHAQ, ANXA4, SEC23A, RPL34, RALY, IKBIP, MESD, CLIC4, RPS18, UQCRC1, HARS1, ATP5PO, ALDH9A1, DARS1, LGMN, TMOD3, KLC1, TMED10, TNPO1, FAP, MDH1, PDIA4, GSR, CBR1, ARHGDIA, STX7, SNX2, HNRNPA2B1, PGLS, MLEC, PDCD6IP, P4HA2, TIAL1, SLC25A5, GPX8, ANXA1, COPG1, EIF3G, RPS20, RAB8B, COPS6, TUBB, HNRNPA3, YBX1, SPCS3, UBE2M, RPS3, TMEM165, SEC24C, GLUD1, ZNF207, MANF, RAB6A, ITGA2, SF3A1, RPS16, SPCS2, PSMD3, RUVBL1, GNAS, H3-7, APEX1, PSAT1, SF3B1, NEK7, CTPS1, RPL3, ARL6IP5, YARS1, RHOA, S100A10, HLA-A, RAB14, DDX39B, MARCKS, CD81, CCT4, RTRAF, ADH5, TPM4, AKR1C3, CDH13, DYNC1I2, LMF2, HSPE1, MAPK3, SEC61A1, HNRNPF, PDIA6, AP2A1, RPL23A, NME1, EHD2, PTGS1, SPAG9, PPA1, HGS, CORO1B, ACTBL2, SUGT1, FSCN1, CRIP2, PRPF19, CD59, RAB18, RPL36, BSG, CAP1, UGDH, AP1M1, TMEM109, UTRN, ISLR, RBM3, HNRNPD, PLP2, MRC2, HLA-B, PRDX6, CMPK1, RPS5, IPO5, LDHB, PSMD7, RRAS, RUVBL2, PDHA1, COL6A1, NDUFS1, RPL6, CSE1L, PFN1, PHB1, COL3A1, TPI1, RPL24, ALDH1A3, DPYSL3, ELAVL1, GARS1, COPS4, SPTBN1, STAT1, RPS27, ACTR2, EWSR1, ESYT1, VCP, RPS17, PDHB, RPS23, HDLBP, PSMD14, SNRPA, TXNDC17, RARS1, RAB31, ANXA5, COTL1, ALDH18A1, FKBP9, P3H1, PSMB3, HSD17B4, PDLIM1, DDX1, MYO1C, HK1, ITGB5, M6PR, SEC13, SH3PXD2B, PDIA5, EIF4B, AP1G1, CNN3, PSMC2, DYNC1H1, ACP2, RCC1, STOML2, CPSF6, RPS8, HEXA, CARM1, CAND1, LIMS1, CCT6A, PFN2, GDI2, PKM, SLC3A2, TXNDC5, RPL10A, PALM2AKAP2, TMPO, CTNND1, COL6A3, PPA2, RPS14, PSMC3, PPP1R7, ITGB1, PTGES3, ADSL, RPS19, TKT, RPL14, SRSF7, TXNRD1, YWHAH, DLD, RP2, SLC25A3, AP2B1, FHL2, VCL, CD151, ARCN1, HDGF, MMP14, CLTC, GNA11, LRP1, NSF, PSMA5, GOT1, MVP, PABPC4, KIF5B, MCTS1, PPP1R12A, PICALM, MIF, AGK, PALLD, PHF5A, ANXA2, EIF4G1, SCP2, FBLIM1, LAMTOR1, EIF2S1, MAP2K1, MXRA8, ATXN2L, CDH2, PSMC6, ETF1, DYNC1LI2, PTK7, FTL, VAT1, CYBRD1, RPSA, EIF4E, CAPN2, CANX, S100A4, AHNAK, EIF3C, RPLP0, SPTAN1, TMEM263, RAB35, COL1A1, ERP44, SLC1A5, USP5, FTH1, OTUB1, EEF1D, NAGLU, FLNB, YWHAG, AKR1B1, PTBP2, CALD1, COL1A2, SEC22B, DECR1, ETFA, PDLIM4, GNA13, CDC42, GPNMB, CAPNS1, RAP2B, HNRNPL, TUBA4A, TCP1, HINT1, PARK7, HNRNPH1, RAP1B, CLIC1, CAPN1, PGRMC1, HUWE1, RPL19, VASP, UBE2Z, PLOD3, TFRC, CAPZA1, SNX1, PYGL, FBL, YBX3, AK3, GNPDA1, RPS4Y1, PDCD10, RPL18, MYADM, MYOF, TMEM33, SCARB2, RPL28, HSPB1, POR, PSMD2, ABI1, FAM120A, GBA1, ACLY, HNRNPU, STMN1, GRHPR, EIF6, RTCB, DPP3, RRAS2, ATP6V1B2, PROCR, RPN1, EMD, CHCHD3, PRDX4, YWHAB, MAP1B, PAICS, RPL21, HSPD1, CSTB, VTA1, TXNDC12, TCIRG1, AP2S1, MTPN, RANGAP1, PTBP1, TBCB, COX4I1, ATP5F1A, QARS1, RNH1, RALB, BAG2, NUCLEOLIN, EIF3I, KHSRP, PRDX3, NQO1, ZYX, PGM1, ATP5F1B, ARSB, MOGS, COPB2, TSPO, RBM39, NT5E, AMPD2, TMX1, SLC16A3, KPNA6, LANCL1, HNRNPUL2, RPS24, PCNA, RPL8, PDCD6, IMMT, LPP, HYOU1, PSMD9, ALDOA, CD109, CRABP2, RPL27A, P4HA1, LDHA, GSS, SERPINB6, NUTF2, RPL38, PLD3, ACTG1, ETHE1, TM9SF2, FAF2, RAC1, HNRNPR, SLC25A24, LRRC47, EPRS1, PYGB, GNB2, EEF2, ATP6V1A, RAB13, FKBP3, ALDH7A1, ARPC2, DNM2, OGDH, ASS1, WDR1, ERO1A, KHDRBS1, HSD17B12, CAST, PRKAR2A, PSMD8, YWHAZ, EIF4A1, STAU1, XRCC5, ATP5F1C, NAMPT, ARF4, GOT2, RPL18A, EIF2S2, DSTN, AIDA, PFDN2, LMNB2, CAV1, TUBA1C, TARS1, PGM3, ENO1, SH3BGRL3, MSN, PRKDC, NCLN, SEPTIN11, PSMA4, MAT2A, CPNE3, CTTN, HNRNPAB, SWAP70, SF3B3, CD63, DAB2, PLBD2, PCYOX1, ITGA5, EIF3B, LMCD1, AP2M1, GNAI3, CPNE1, AIMP1, GBE1, CNDP2, TAX1BP3, PDLIM5, SDHA, SOD2, PRDX2, PMM2, EIF4A2, RPS2, EIF3E, TUBB4B, EPB41L2, TUBB3, RPS27A, SNRPE, PAK2, PLOD1, SEC61B, RPL31, TXN, PRDX1, SEPTIN7, GLIPR2, VDAC1, CNPY2, DDX5, CYCS, APRT, GLS, RPS11, RDX, SORBS3, MATR3, ATL3, SHMT2, RPL27, CSDE1, GPI, TMEM43, CTNNA1, XRCC6, PRRC1, RHOG, SNRPD2, EIF4A3, OCIAD1, DAZAP1, PSMC5, TMX3, H1-5, FUBP3, STX12, SYPL1, DPYSL2, PCMT1, UQCRFS1, RPS3A, RAB2A, TPD52L2, PFKP, SEPTIN9, ROCK2, PDLIM7, DYNLL1, CNN2, UBE2V2, GSTO1, ETFB, SPARC, TPP1, ANXA6, RELA, G6PD, RPS13, HSPG2, HSP90AA1, DBN1, COMT, THBS1, ABCE1, PSMB1, VASN, HSP90B1, STX4, GSN, TAGLN2, TMED9, GNS, PSMD13, RPL5, LIMA1, PPP2R2A, UGGT1, AP1B1, AHCYL1, COPB1, CALR, KPNB1, ARL8B, ACTR3, RPL35, GLG1, PRPS1, PPP3CA, UFL1, HEBP1, TALDO1, SMS, PSAP, FUS, VIM, SRSF6, PSMD6, CTSL, BZW1, ALDH1L2, SEC11A, CCT2, PGK1, RTN3, RBMX, AK1, U2AF2, AHSA1, EPS8L2, SARNP, MAPRE1, DDB1, TPP2, NIBAN2, DCTN1, PSME1, SERPINH1, ERP29, FARSB, UQCRC2, GLO1, PPP2R1A, EPB41L3, LMAN2, EIF3A, PPIA, TMEM167A, RPL10, OAT, LGALS3, PSMB5, EEA1, ATP5MG, STRAP, THY1, FERMT2, HADHA, DDX17, DBNL, RSU1, PLEC, GLRX3, RAB3B, HNRNPDL, AP3B1, FN1, C11orf68, ITGAV, GNAI2, PLIN3, LGALS1, FAM114A1, PPP2CB, CRYAB, EIF4G2, PML, HP1BP3, GFPT1, ARF6, PRAF2, REXO2, HM13, AIMP2, AKR1A1, UAP1, ABHD14B, ACTR1A, CAPG, RACK1, SH3BGRL, PEBP1, MYO1D, PSMA6, PSMA3, ATP2A2, PGRMC2, VPS35, ARPC5, PURA, AP3S1, SRP68, COPE, NANS, DNAJA2, TRIM25, CYB5R3, TPM1, FKBP10, TWF1, CLCC1, PDIA3, SSR4, CAVIN3, CDC37, IARS1, RTN4, NPM1, EIF3D, HNRNPA1, CS, UGP2, ATP6V0D1, PRKACB, SBDS, NFIC, VDAC2, POLD1, ASAH1, SEC23IP, SRSF3, RAB7A, ESD, SFXN3, NAP1L1, NARS1, VKORC1, MYDGF, CTHRC1, TXNL1, HSPA8, TM9SF3, U2AF1, ATP1A1, STIP1, RIC8A, PAFAH1B1, GSTP1, CAPZA2, SFPQ, RPN2, EIF5B, EIF3L, TOR1AIP1, SARS1, VPS29, SLC7A1, ATIC, USO1, XPO1, SUB1, SEC24D, ANP32B, CD248, PRDX5, CTSD, TUBB2A, EEF1G, VPS26A, FKBP8, HADHB, SND1, RAB10, PSMB6, NUDC, FKBP2, IQGAP1, LAMP2, CAPZB, RPL7A, SSBP1, GSPT1, P3H3, TNS1, GLOD4, TAGLN, PWP1, ACOT7, ILF3, EIF4H, DAD1, AHNAK2, EZR, SYNCRIP, RPS9, NPTN, RPL15, UPF1, IDH3A, SNRPD1, SRSF1, CALU, RAD23B, THRAP3, EIF2S3, FKBP1A, CTNNB1, KRAS, RPL35A, ERGIC1, NOMO1, UBE2K, HNRNPH3, HNRNPC, FUBP1, PSMD4, PPIB, RPS4X, ACTN4, AKR7A2, DDOST, GSTK1, RPS26, LRPPRC, NAT10, WASHC5, ANPEP, SF3B2, SLC25A6, CAT, HSP90AB1, PARVA, CORO1C, PSMA7, ATP5F1D, MBNL1, COL12A1, CD44, ANXA11, FLNC, STOM, EHD4, LTA4H, RBM14, HSPB6, MPRIP, NONO, RRBP1, HSPA5, TNC, G3BP1, AARS1, DLAT, CCT8, DDX3X, PSMC1, HDAC2, PSMA1, RPL26, PHB2, ACAA2, MAPK1, TP53I3, FXR1, PRKAR1A, HSD17B10, RPL4, UFD1, ALCAM, ABCB6, GCN1, CBR3, RPL30, AHCY, CAMK2D, CTSB, COL6A2, SSR1, TFG, RER1, FKBP11, EMC8, PGD, GAPDH, GET3, SKP1, SRM, MYH10, ASPH, VARS1, GDI1, PCK2, UBE2N, ADRM1, RAN, MYO1E, EHD1, ALDH2, RHOC, PSMB7, VAPA, MACROH2A1, MGST1, MYO1B, GART, MYL9, RPS7, PSMC4, EPHX1, ARHGAP1, PSME3, CRTAP, CAVIN1, ARPC1B, VPS4B, TSN, HEXB, PREP, APPL2, EIF3H, RPL13, SH3GL1, CCT5, HSPA9, PSME2, CCT3, ERLIN2, MDH2, RPS12, TRIOBP, TTLL12, RPL22, HMGB1, ATP6V1E1

Column: 41698_2026_1391_MOESM2_ESM.xlsx-D_PeCa_exclusive-Secretome
Genes (90): CHERP, NPEPPS, GLOD4, AKR1B1, LGALS1, ENO1, PGAM1, PEDS1-UBE2V1, TKT, CFL1, CNDP2, PPIA, HSPE1, HSPA5, GOT1, EIF6, ALDOC, CST3, AHCY, CBR1, ALDOA, YWHAZ, PGM2, DPP3, PFN1, CSE1L, SFN, PGD, IDH1, RNPEP, KPNB1, DDB1, LDHB, PSAT1, PKM, NDUFA13, PGM1, RMDN1, RPS3, LDHA, PGK1, MTAP, ANP32B, LTA4H, CAND1, UGP2, IK, ANP32A, WDR1, GOT2, PEBP1, TF, CTSD, MDH1, GPI, TUBA1A, FASN, PARK7, GAPDH, HSPA8, ANXA1, HSPD1, RNH1, YWHAE, RPS27A, GLO1, HSPA1B, TXN, TPI1, MDH2, P4HB, CTSC, PCNA, GSTP1, TIMP1, COTL1, RBBP4, ACTB, ARHGDIA, APEH, FABP5, GSTO1, GDI2, NUDT5, PRDX5, TALDO1, FH, PEPD, TUBB4B, FSCN1

Column: 41698_2026_1391_MOESM2_ESM.xlsx-D_PeCa_exclusive-Unnamed_5
Genes (428): MAN2B1, UBE2V2, NECTIN2, BPNT1, CPA4, NENF, NPC2, GLRX3, ADAMTSL1, ALDOA, CLIC1, FLRT2, GLUL, PDGFRA, SKP1, THOP1, POGLUT3, OLFML2B, SERPINB1, TPP1, GSTO1, AXL, PRCP, ARSB, ATRN, MSRB3, COL6A1, CTSD, POFUT4, PLOD1, POFUT2, GANAB, NUTF2, PLEC, PGAM1, NAGLU, PLOD2, RPS27A, UFD1, CLEC11A, FDPS, RNH1, NAGK, CTSL, ERO1A, PTPRK, RNPEP, LOX, IL1RAP, FKBP9, PPIB, PLXNB2, PLBD2, IPO5, ELOB, GNPDA1, HEXB, P3H1, TPP2, RABGGTB, ACP2, SMS, ISLR, GALM, TPM4, ASL, JMJD8, TAX1BP3, SRGN, CFL1, VCP, PRDX3, RECK, PAFAH1B2, AKR1A1, GAA, HEBP2, GDI2, DLD, FLNC, SCRN1, HPRT1, FMOD, TIPRL, TALDO1, PLD3, SLC3A2, RCN1, PKM, JAM3, CRTAP, PGM2, SLIT1, LMAN2, MANBA, CD248, AP2B1, FKBP14, RPE, ADPRS, SH3BGRL3, CNPY2, LOXL2, PEBP1, RPL10A, PGK1, HAGH, MASP1, MFAP2, LRRC15, VASN, MDH1, MAT2A, FH, NT5E, H6PD, COL6A2, LDHB, COPB2, PSPH, CTHRC1, RAB2A, ME1, TFRC, FSTL3, COL1A2, QPCT, IMPA1, GYG1, SERPINB6, PTK7, FAH, CCN2, KPNB1, P4HB, COTL1, MINPP1, PCBD1, MAPK14, UBE2D3, UFM1, ENO2, BGN, MAT2B, PDGFRB, EIF6, CTBS, CST3, NPEPL1, AP3B1, HSPG2, PPIL1, UCHL3, TPI1, APEH, RAB10, CPE, ISG15, TIMP1, S100A6, SIRPA, LAMC1, PPIA, PFN2, DKK3, SERPINB2, CPQ, CZIB, PDCD1LG2, RO60, ABHD14B, PPIC, GFUS, PPIF, G6PD, GOT2, SMPDL3A, BTD, HSPA13, CD59, CPPED1, TWSG1, CUTA, YWHAE, UCHL1, B4GAT1, TXN, PRDX5, MYDGF, B4GALT1, CDH2, ARHGAP1, PNP, NPEPPS, PLS3, ATP6V1A, MDH2, LGALS3BP, IDH1, SOD2, IFI30, BLMH, AKR1C3, UBE2N, HSPD1, CRABP2, PSAP, COL6A3, PLAUR, PCMT1, TP53I3, UBE2K, MYL6, ADH5, IAH1, VCAN, GSTM2, GLA, LTBP2, LGALS1, NME1, COPG1, EPDR1, CLIC4, QDPR, CTSZ, CSF1, YWHAH, TUBB, GLRX, CTSO, COL3A1, PRDX6, FN1, BKGD, PCDH18, LDHA, PRADC1, PRKCSH, KITLG, LRP1, UBE2I, CTSA, BST1, UGP2, YWHAQ, ENO1, GNB1, FUCA2, DPP7, FTH1, NQO2, ENOPH1, AKR1C2, SIAE, ATP5F1B, UAP1, IGFBP3, RAB1A, PTPRG, PGP, ASAH1, NIF3L1, HAPLN3, ADSS2, YWHAG, FTL, HSPA5, HEXA, LAP3, COL1A1, HMCN1, CLMP, RPS12, GSTT1, GNS, PTX3, ARSA, RAN, DPT, PLA2G15, CEMIP, FBLN2, TKT, BAX, C1RL, GSR, FLNA, GPNMB, RBBP9, EFEMP2, FKBP1A, GPC1, ANTXR1, GALNS, FKBP10, CDH13, GLO1, FAM20B, LGALS3, MXRA8, CALR, CTSB, ACAA2, YWHAB, CLN5, PTPA, WDR1, PGLS, DDAH2, THY1, PROCR, NAGA, SGCE, LAMP2, NID2, ADAM10, GRB2, AK3, ANPEP, ATP6AP1, AKR1B1, COL5A1, GGCT, CALU, GPI, PARK7, ERP44, FUCA1, PGM3, DNASE2, ALCAM, PLTP, DAG1, ANXA5, ENG, GSS, AP1B1, GSTP1, GPC6, NEU1, LTA4H, VIM, CCN1, GAPDH, SH3BGRL, SEMA7A, RCN3, GDI1, OTUB1, MSRA, ALAD, TGFBI, CNDP2, FBLN5, INHBA, B2M, GAS6, GM2A, CD109, PGD, ULBP2, NAXE, SGSH, SRM, CS, MFAP4, CNN2, PCNA, CD44, ERAP1, SERPINE2, SERPINE1, PVR, RNASE4, MFGE8, PFN1, SOD1, PSAT1, GLOD4, YWHAZ, ACAN, NUDT5, NPR3, YKT6, UFC1, DSTN, CD63, ALDOC, CFL2, RBBP4, GGH, MTPN, DDB1, TXNRD1, DDAH1, PEPD, SOD3, REXO2, TXNDC12, TXNDC17, DYNLL1, MIF, LAMP1, TIMP3, FAP, CSTB, PSG5, DPP3, PROS1, AGA, CBR1, LGMN, SELENBP1, TOR1B, SPARC, ATP6AP2, CMPK1, UROD, ARHGDIA, FAM3C, GBE1, A2M, LUM, PLOD3, GOT1, QSOX1, MAN2B2

Column: 41698_2026_1391_MOESM2_ESM.xlsx-D_PeCa_exclusive-Exclusive_in_PeCa
Genes (19): NME1-NME2, EVPL, H2AC25, KRT15, ACTB, APP, SGTA, ACTC1, HSPA1B, TUBA1A, ITGB4, SFN, H2AZ2, UBA2, KRT18, EEF1A1, SQOR, DSP, H2BC18

Column: 41698_2026_1391_MOESM2_ESM.xlsx-D_PeCa_exclusive-Unnamed_8
Genes (26): NDUFA13, TF, ANXA1, PEDS1-UBE2V1, RPS3, TUBA1A, HSPA1B, HSPE1, CSE1L, MTAP, IK, ANP32A, AHCY, SFN, FABP5, ANP32B, FASN, PGM1, CAND1, HSPA8, TUBB4B, RMDN1, FSCN1, CTSC, ACTB, CHERP
